Source: Rummagene, which extracts columns of genes from supplementary tables. Genes are given as human symbols even where the study used another organism, and not in the table's order.

Genes (54): MKI67, UBB, CD68, PINK1, ITGAX, ENTPD1, GPNMB, P2RX7, RBFOX3, SYP, MBP, CLEC7A, CSF1R, APP, UCHL1, APOE, RPS6, CD9, APOA1, MME, ITGAM, EMP1, P2RY12, MAPT, H3C1, PTPRC, CTSD, CD163, PSEN1, BACE1, S100B, FUS, GFAP, MERTK, HLA-DRA, OLIG2, CD40, SNCA, TH, IDE, VIM, ADAM10, CALB1, PARK7, AIF1, TMEM119, TARDBP, NEFL, NRGN, LRRK2, C4B, GAPDH, MAP2, PECAM1
Column: 40478_2024_1770_MOESM2_ESM.xlsx-Sheet1-Gene

Genes (22): CSF1R, CD9, S100B, FUS, PECAM1, AIF1, C4B, CD68, CD40, ENTPD1, GFAP, EMP1, PTPRC, LRRK2, CLEC7A, CTSD, MAP2, PINK1, TMEM119, MERTK, GPNMB, CD163
Column: 40478_2024_1770_MOESM3_ESM.xlsx-FC_LB-Unnamed_2; 40478_2024_1770_MOESM3_ESM.xlsx-MB_LB-Unnamed_2; 40478_2024_1770_MOESM3_ESM.xlsx-Supp_FC_LB-Unnamed_2; 40478_2024_1770_MOESM3_ESM.xlsx-Supp_MB_LB-Unnamed_2

Paper: PMC10996248
